Paper: PMC8727302
Gene lists read by software from the paper's tables and supplementary files (Rummagene). Names were converted to human gene symbols, whatever the organism studied; row order is not kept.

Column: 41375_2021_1341_MOESM5_ESM.xlsx-sensitivity_markers-Unnamed_0
Caption: first compared them by differential expression analysis (PB: Supplementary Table 3, BM: Supplementary Table **4**)  Supplementary Table 4
Genes (465): ACLY, ACOT7, ACP1, ACTB, ACTR2, AHCY, AHI1, AK2, AKR1B1, AKR7A2, ALDOA, ANP32A, ANP32B, ANP32E, AP2S1, APRT, ARL6IP1, ASPM, ATAD2, ATP5F1A, ATP5F1C, ATP5MC3, ATP5ME, ATP5MG, ATP5MJ, ATP5PO, ATP6V1E1, AURKB, BANF1, BARD1, BCAT1, BIRC5, BLMH, BLOC1S6, BUB3, C1QBP, CACYBP, CALM2, CALM3, CALR, CANX, CAP1, CASP2, CAT, CBFB, CBX3, CBX5, CCDC167, CCNB2, CCND3, CCT2, CCT3, CCT5, CCT6A, CCT7, CCT8, CDCA5, CDCA7, CDK2AP1, CDKN2A, CDT1, CENPF, CENPM, CENPN, CENPU, CEP57, CFL1, CHAF1A, CHCHD2, CKLF, CKS1B, CKS2, CLEC11A, CLNS1A, CLSPN, CNBP, CNOT7, COMMD7, COPS6, COX5A, COX6A1, COX6C, COX8A, COXFA4, CSK, CSNK2B, CYC1, DAD1, DARS1, DCTPP1, DCXR, DDX1, DDX46, DEK, DHFR, DHX9, DKC1, DNAJC8, DNAJC9, DNMT1, DNTT, DPYSL2, DTL, DUT, DYNLL1, DYNLL2, E2F1, E2F2, EEF1A1, EEF1B2, EI24, EID1, EIF3E, EIF3I, EIF4A3, EIF5A, EMB, EMC4, ENO1, ENSA, EPRS1, ESYT2, FABP5, FAM111A, FANCI, FBXO5, FDPS, FHL1, FIBP, FKBP3, FOXM1, GADD45GIP1, GAPDH, GGCT, GGH, GHITM, GINS2, GLO1, GMNN, GNAI2, GNG5, GPI, GPM6B, GSTO1, GSTP1, GTF2A2, GTF3A, GYPC, H2AZ1, H4C3, HACD3, HADH, HDAC2, HELLS, HERC5, HMGA1, HMGB1, HMGB2, HMGN1, HMGN2, HMGXB4, HNRNPA0, HNRNPA1, HNRNPA2B1, HNRNPA3, HNRNPAB, HNRNPD, HNRNPF, HNRNPR, HP1BP3, HPRT1, HSP90AA1, HSP90AB1, HSP90B1, HSPA5, HSPA8, HSPD1, HSPE1, HTATSF1, IDH2, IGFBP7, IMPDH2, KDELR1, KHSRP, KIF22, KLHL15, KPNB1, KTN1, LAT2, LCP1, LDHA, LDHB, LGALS1, LIG1, LMNB1, LRRC75A, LSM3, LSM4, LSM5, MACROH2A1, MAD2L1, MAD2L2, MCM2, MCM3, MCM4, MCM5, MCM6, MCM7, MDH1, METAP2, METTL26, MICOS10, MKI67, MLF2, MORF4L1, MPC2, MRPL23, MRPL37, MRPL51, MRPL57, MRPL9, MRPS34, MRPS35, MT2A, MTDH, MTHFD1, MYBL2, MYL6B, NAA38, NABP2, NAP1L1, NAP1L4, NASP, NCAPD2, NCAPG, NCAPG2, NDUFA1, NDUFA2, NDUFB11, NDUFB2, NDUFC2, NDUFS6, NEDD8, NGLY1, NHP2, NME1, NONO, NPM1, NREP, NRM, NRXN2, NSD2, NT5DC2, NUCB2, NUCKS1, NUCLEOLIN, NUDC, NUDT5, NUF2, NUP50, NUSAP1, NXT2, ODC1, OLA1, P4HB, PA2G4, PAICS, PAIP2, PARK7, PARP1, PCLAF, PCNA, PDCD5, PDIA6, PDLIM1, PDS5B, PEBP1, PFN1, PGP, PGRMC1, PHB1, PHB2, PHF19, PKM, PKMYT1, POLD2, POLR2E, POMP, PPIA, PPIB, PPIG, PPM1G, PPP1CA, PPP1CC, PPP2R1A, PRC1, PRDX1, PRDX6, PRELID1, PRELID3B, PRIM1, PRKDC, PRMT1, PRPS1, PSIP1, PSMA3, PSMA4, PSMB2, PSMB7, PSMC3, PSMC5, PSMD2, PSMD7, PSME3, PTBP1, PTGES3, PTMA, PTPN11, PTTG1, RAC2, RAD21, RAD23A, RALY, RAN, RANBP1, RAP1A, RBBP4, RBBP7, RBMX, RFWD3, RHOA, RNASEH2B, RNASEH2C, RNF167, RNF187, RPA3, RPIA, RPL10A, RPL12, RPL14, RPL3, RPL4, RPL6, RPL7, RPL7A, RPL8, RPLP0, RPLP1, RPS10, RPS17, RPS18, RPS2, RPS20, RPS23, RPS3, RPS3A, RPS4X, RPS6, RPS7, RPS8, RPSA, RPSA2, RRM1, RRM2, RTRAF, SAE1, SAMD1, SEM1, SERBP1, SERF2, SET, SF3A3, SF3B2, SF3B6, SH3BGRL, SHCBP1, SHMT2, SIVA1, SLBP, SLC25A5, SLC39A8, SMARCB1, SMARCC1, SMC1A, SMC2, SMC3, SMC4, SMS, SNRPB, SNRPB2, SNRPD3, SNRPE, SNRPF, SNRPG, SNX17, SOD1, SPAG5, SRM, SRP9, SRSF1, SRSF3, SSR3, SSRP1, ST13, STARD7, STMN1, SUCLG1, SUMO2, SUPT16H, SUZ12, TALDO1, TBC1D5, TFDP1, TIMELESS, TIMM8B, TK1, TMBIM6, TMED2, TMEM106C, TMEM109, TMEM256, TMEM258, TMEM50A, TMEM59, TMPO, TMX4, TOP2A, TOP2B, TPGS2, TPI1, TPM3, TPM4, TPR, TPX2, TUBA1B, TUBA1C, TUBB, TUBB4B, TXNL4A, TYMS, UBA2, UBE2C, UBE3A, UBL5, UGT3A2, UHRF1, UQCR10, UQCR11, UQCRH, UQCRQ, USP1, VAMP8, VDAC1, VDAC2, VIM, VPREB1, VRK1, XRCC5, XRCC6, YBX1, YWHAB, YWHAE, YWHAQ, ZWINT, ZYX

Column: 41375_2021_1341_MOESM5_ESM.xlsx-resistance_markers-Unnamed_0
Caption: first compared them by differential expression analysis (PB: Supplementary Table 3, BM: Supplementary Table **4**)  Supplementary Table 4
Genes (416): AAK1, ACIN1, ACTR3, ADD3, ADGRE5, ADPGK, AFF4, AGFG1, AGO1, AHNAK, AHR, AK1, AKAP13, AKAP9, AKNA, ALKBH5, AMD1, ANKRD10, ANKRD11, ANKRD12, ANXA11, AP4B1, ARAP2, ARFGEF2, ARID1B, ARID4B, ARIH1, ARL6IP5, ARPP21, ATM, ATOSA, ATP2B1, ATP6V1G1, AUP1, AUTS2, B4GALT1, BACH1, BAHCC1, BAZ2A, BAZ2B, BCL11A, BCL7A, BNIP3L, BRD4, BRI3, BTG1, BTG2, CAPZA2, CARD19, CBX4, CCDC59, CCDC69, CCNL1, CCSER2, CD19, CD37, CD44, CD48, CD55, CD63, CD74, CD79B, CD99, CDK5RAP3, CDKN1B, CDS2, CELF1, CHD2, CHD7, CHPT1, CIC, CIITA, CLEC14A, CLEC2D, CLIP1, CLK1, CMTM3, CNN2, CNOT2, COX20, CPD, CPEB4, CPSF7, CRAMP1, CREBZF, CSNK1D, CSRNP1, CTNNB1, CTSB, CTSD, CWC25, CXCR4, CYFIP2, CYGB, CYLD, CYRIA, CYTH1, CYTH3, DCAF8, DDAH2, DDX17, DDX24, DDX3X, DDX5, DENND1C, DIDO1, DNAJC1, DNM2, DOCK10, DSTYK, DUSP1, DUSP6, EBF1, EIF1, EIF1B, EIF2AK1, EIF2AK3, EIF4A1, EIF5, ELF1, ELF2, EP300, EPC1, EPS15, ERBIN, EXOC1, EZR, FBXL3, FBXO11, FBXO33, FBXO9, FBXW7, FGFR1OP2, FMNL1, FNBP1, FNBP4, FOS, FOSB, FOXO1, FOXP1, FTH1, FTL, GADD45B, GALNT2, GGNBP2, GLG1, GLS, GNA13, GPCPD1, GRAMD1A, GRINA, GSE1, GTF2B, H1-2, H2AJ, H2BC15, H2BC21, H2BC5, HAPSTR1, HECA, HLA-B, HLA-DMA, HLA-DMB, HLA-DPB1, HLA-DQB1, HLA-DRB1, HLA-DRB5, HLA-E, HMCES, HOOK3, HOXA5, IAH1, IGF2BP2, IL6ST, IRAG2, IRS2, IST1, ITGA4, ITSN2, JARID2, JMJD1C, JUN, JUNB, JUND, JUP, KAT6A, KDM6B, KIAA0232, KLF13, KLF2, KLF4, KLF6, KLHDC2, KMT2C, KMT2E, KRAS, LAPTM5, LDLRAD4, LENG8, LMNA, LONP2, LRRC41, LRRFIP1, LUC7L3, LYZ, MALT1, MAN2A1, MANF, MAP1LC3B, MAPKAPK2, MARCHF6, MAX, MBP, MCL1, MDM4, MED13L, MED29, MEF2D, MEIS1, MGRN1, MICAL1, MIDN, MKNK2, MLXIP, MSI2, MTMR10, MYADM, MYB, MYLIP, MYO15B, MYO1G, N4BP2L2, NARF, NDEL1, NDRG1, NFKBIA, NFKBID, NIBAN3, NIPBL, NLRP1, NOP53, NPTX2, NR1H2, NR2C1, NUDT4, OGA, OGFRL1, OGT, OSER1, OST4, PAFAH1B1, PAFAH1B2, PAN3, PARP8, PAX5, PBXIP1, PCF11, PCGF3, PCSK7, PER1, PHF20, PLEKHB2, PNISR, POU2F1, PPIL4, PPM1B, PPP1R15A, PPP2R5C, PPTC7, PRDM2, PRKCB, PRKCE, PRP4K, PRRC2C, PSAP, PSME4, PTPRE, PYM1, RAB11FIP1, RAB1A, RARA, RASA3, RASD1, RB1CC1, RBM22, RBM26, RBM38, RBM39, RBM5, RFX1, RFX5, RGCC, RICTOR, RLIM, RNF103, RNF125, RNF220, RPL39, RPS27, RRAS2, RSRC2, RSRP1, RUNX3, S100A11, SAMD4B, SAR1A, SARAF, SAT1, SBNO1, SCAF11, SCFD1, SDE2, SEC14L1, SECISBP2, SELENOO, SELENOT, SEPTIN9, SERINC1, SESN1, SETD1B, SETDB1, SETX, SF1, SFPQ, SH3BGRL3, SH3BP2, SH3KBP1, SHISA5, SIAH2, SIPA1L1, SIRT2, SIRT7, SLC2A3, SLC35B2, SLC35D1, SLC38A1, SLC4A7, SMAD3, SMAP2, SMARCA2, SMIM3, SNRNP70, SOCS2, SOD2, SON, SOX4, SPG7, SPON2, SQSTM1, SREK1, SRSF5, STK17B, STX12, SUCO, SUGP2, SYF2, TAF7, TAPT1, TCF4, TGOLN2, THEMIS2, TLE4, TLE5, TM9SF3, TMEM131L, TMEM243, TMF1, TNFAIP3, TNK2, TOB1, TOX4, TP53I13, TRABD, TRAK1, TRIM33, TRIP12, TSC1, TSC22D3, TSEN34, TSPAN14, TTC14, TUBA1A, TXNIP, UBALD2, UBC, UBE2I, UBL3, UBXN4, ULK1, USP12, USP36, USP7, USP9X, VAMP2, VEZF1, WDR13, YBX3, YPEL3, YPEL5, YTHDC1, YWHAZ, ZBTB10, ZBTB11, ZBTB7A, ZC3HAV1, ZCCHC7, ZEB2, ZFAND5, ZFP36, ZFP36L2, ZMYND8, ZNF207, ZNF324, ZNF655, ZNF791, ZRANB2

Column: 41375_2021_1341_MOESM3_ESM.xlsx-Sensitivity_module_genes-ACAA2
Caption: for the calculation of the sensitivity and resistance module scores were obtained from ref. [**2**]  Supplementary Table 2
Genes (360): ACADM, ACAT1, ADA, ADSL, AHCY, AHCYL1, AK2, AKAP12, AKR1A1, ALDH5A1, ALDH6A1, ANP32A, ANP32B, ANP32E, APEX1, APOBEC3G, ARMCX1, ARPC5L, ASAP2, ATIC, ATP5F1C, ATP5MC3, ATP5MG, ATP5PF, ATP9A, ATRX, ATXN10, BARD1, BCAP31, BCCIP, BCL2, BHLHE40, BIRC5, BLMH, BLNK, BUB1B, BZW2, C1QBP, C1orf54, CACYBP, CALM1, CANX, CAT, CCDC90B, CCNB2, CCND3, CCNG1, CCT3, CCT6A, CCT7, CCT8, CD34, CD9, CD99, CDC25A, CDK11A, CDK4, CENPN, CENPU, CEP55, CEP57, CEP68, CETN2, CFAP298, CFDP1, CHCHD3, CHEK1, CITED2, CKS1B, CKS2, CLNS1A, CNBP, CNPY2, COPS6, COX11, CPNE3, CREB1, CSNK2B, CSRP2, CTBP1, CYB5A, CYFIP1, CYTL1, DAD1, DARS1, DCTD, DHFR, DIMT1, DPH5, DPYSL2, DTL, DUSP6, DUT, DYNLL1, DYRK2, E2F8, ECI2, ECT2, EGR1, EGR3, EHBP1, EID1, ELAVL1, EMP1, ENO1, EPRS1, ERG, ESD, ETFA, FABP5, FANCL, FBL, FBXL14, FHL1, FLI1, FOS, FOSB, FRMD4B, FXR1, GAPDH, GBE1, GCSH, GDI2, GGCT, GGH, GIMAP6, GINS2, GLO1, GMNN, GMPS, GNAI1, GOT2, GPI, GPM6B, GPX7, H3C10, H3C4, HACD1, HADH, HAUS4, HDDC2, HEBP1, HMGA1, HMGB3, HMGN2, HMGN4, HMMR, HNRNPA0, HNRNPA3, HNRNPC, HPRT1, HPS4, HSP90AB1, HSPA8, HSPB1, IARS2, IDH2, IGFBP7, IGLL1, IMPDH2, ING2, INTS8, IPO7, ISOC1, ITGB3BP, IVNS1ABP, JADE3, JUN, KCTD3, KDELR2, KIF11, KIF15, KLF4, LAPTM4B, LAT2, LDHA, LDHB, LRIG1, LRPPRC, LSM4, LSM5, LTA4H, LXN, MAD2L1, MAGED1, MARCKSL1, MCM2, MCM4, MCM5, MCM6, MCTS1, MDH1, ME2, MEF2C, MELK, MEST, METAP2, METTL5, MIF, MIS18A, MLLT11, MME, MPP1, MRC1, MRPL3, MRPS33, MRPS35, MRPS6, MTHFD1, MYB, MYH10, MYO18A, MYO5C, NAP1L1, NASP, NDUFA10, NDUFA8, NDUFB5, NEK4, NELFE, NHP2, NME1, NPM1, NREP, NSD2, NUCB2, NUDT1, NUP37, NUSAP1, OLA1, OXCT1, PAICS, PAK2, PARK7, PCCA, PCCB, PCLAF, PCMT1, PCNA, PDCD2, PDIA6, PDLIM1, PFKM, PGD, PGK1, PHYH, PIGP, PIN4, PKD2, POLE2, PPA1, PPIA, PRC1, PRDX1, PRDX3, PRDX4, PRDX6, PRIM1, PRKDC, PRMT1, PRORP, PRPS2, PRPSAP1, PSIP1, PSMA6, PSMB2, PSMB8, PSMB9, PSMD10, PSMD14, PSMG1, PTGDR, PTTG1, PXDN, RAB13, RACGAP1, RAD51, RAD51AP1, RBBP4, RBM8A, RBMX, RCAN1, RFC4, RGCC, RHOA, RPA1, RPL22, RPL23, RPL3, RPL31, RPLP0, RPP40, RRM1, RRM2, RSL1D1, RSU1, RTCA, RTN3, SAP18, SCCPDH, SCHIP1, SCP2, SDHC, SERBP1, SERPINE1, SET, SH3BGRL, SHCBP1, SHMT2, SKIC8, SLC35E3, SMC1A, SMC2, SMS, SNRPD2, SNRPD3, SNRPE, SORD, SPARC, SPCS2, SPTSSA, SSBP1, SSBP2, SSR1, SSRP1, ST13, STK32B, STMN1, STOML2, TALDO1, TBC1D4, TBCA, TCEAL4, TCF12, TCFL5, THOC7, TKT, TMEM135, TMEM14A, TMEM97, TOP2A, TPGS2, TPI1, TRMT5, TTK, TUBA1B, TUBA1C, TUBB, TUFM, TYMS, UBE2L6, UGP2, UNG, UQCRC2, VDAC1, VPREB1, VRK1, WASF1, ZFAND1, ZWINT

Column: 41375_2021_1341_MOESM3_ESM.xlsx-Resistance_Module_Genes-ABCA1
Caption: for the calculation of the sensitivity and resistance module scores were obtained from ref. [**2**]  Supplementary Table 2
Genes (72): ADAM28, AHNAK, ALAS2, ANKRD11, AREG, ASAH1, BIRC3, CA1, CD55, CEBPB, CH25H, CHPT1, CREM, CSTA, CXCL8, CYTIP, DDX17, DEFA1, DEFA4, DIDO1, DUSP23, DUSP4, DUSP5, EIF1, EZR, FOSL2, G0S2, GABARAPL1, GLUL, GPR18, GPR183, GPR65, GRK5, IDS, IFNGR1, IL13RA1, IL1R2, IQSEC1, ITPR3, KLF9, KLHL2, KRR1, LTF, LY86, LY96, LYZ, MAP3K8, MAX, MFN1, MNDA, NOTCH2, NR4A2, P2RX5, P2RY10, PDE8A, PELI1, PRMT2IP, PTPRC, RGS13, RGS2, S100A8, SLC7A5, SWAP70, TCF25, TLE1, TRAPPC10, TXNIP, USP36, VNN2, ZNF165, ZNF331, ZNF571
